Paper: PMC6439496
Source: Rummagene, which extracts columns of genes from supplementary tables. Genes are given as human symbols even where the study used another organism, and not in the table's order.

Column: EVA-12-757-s002.xlsx-Index-Tab_name
Caption: one bald eagle [Haliaeetus leucocephalus] were also included in this study (Supporting Information Table **S1**)  Click here for additional data file
Genes (6): CD82, CRYBG1, DENND2B, MMP11, SDCBP, ST7
